Gene lists read by software from the paper's tables and supplementary files (Rummagene). Names were converted to human gene symbols, whatever the organism studied; row order is not kept.

Genes (11): NPM1 IKZF1 NSUN7 NSUN5 NSUN2 NOP2 TRDMT1 SRSF2 MBD6 NSUN6 DNMT1
Column: NIHMS2215459-supplement-TableS1-oligo.xlsx-shRNA-Table_S1_Sequences_of_qPCR_primers_and_shRNA

Paper: PMC13711426
